Gene lists read by software from the paper's tables and supplementary files (Rummagene). Names were converted to human gene symbols, whatever the organism studied; row order is not kept.

Genes (366): ACAN, ADAM10, ADAM11, ADAM12, ADAM15, ADAM17, ADAM18, ADAM19, ADAM2, ADAM20, ADAM21, ADAM22, ADAM23, ADAM28, ADAM29, ADAM30, ADAM32, ADAM33, ADAM7, ADAM8, ADAM9, ADAMDEC1, ADAMTS1, ADAMTS10, ADAMTS12, ADAMTS13, ADAMTS14, ADAMTS15, ADAMTS16, ADAMTS17, ADAMTS18, ADAMTS19, ADAMTS2, ADAMTS20, ADAMTS3, ADAMTS4, ADAMTS5, ADAMTS6, ADAMTS7, ADAMTS8, ADAMTS9, ADAMTSL1, ADAMTSL2, ADAMTSL3, ADAMTSL4, ADAMTSL5, APBA1, APBA2, APBA3, APBB1, APBB1IP, APBB2, APBB3, APLP1, APLP2, APP, APPBP2, ARSB, B3GALT1, B3GALT2, B3GALT4, B3GALT5, B3GALT6, B3GAT1, B3GAT2, B3GAT3, B3GLCT, B3GNT2, B3GNT3, B3GNT4, B3GNT6, B3GNT7, B3GNT8, B4GALNT1, B4GALNT2, B4GALNT3, B4GALNT4, B4GALT1, B4GALT2, B4GALT3, B4GALT4, B4GALT5, B4GALT6, B4GALT7, BGN, CCL2, CCR2, CEP43, CERT1, CHST1, CHST10, CHST11, CHST12, CHST13, CHST14, CHST15, CHST2, CHST4, CHST6, CHST7, CHST9, CHSY1, CHSY3, COL10A1, COL11A1, COL11A2, COL12A1, COL13A1, COL14A1, COL15A1, COL16A1, COL17A1, COL18A1, COL19A1, COL1A1, COL1A2, COL20A1, COL21A1, COL22A1, COL23A1, COL24A1, COL25A1, COL26A1, COL27A1, COL2A1, COL3A1, COL4A1, COL4A2, COL4A3, COL4A4, COL4A5, COL4A6, COL5A1, COL5A2, COL5A3, COL6A1, COL6A3, COL6A5, COL6A6, COL7A1, COL8A1, COL8A2, COL9A1, COL9A2, COL9A3, COLEC10, COLEC11, COLEC12, COLGALT1, COLGALT2, COLQ, CSGALNACT1, CSGALNACT2, CSPG4, CSPG5, CTHRC1, DCN, ECM2, EGFLAM, ELN, EXT1, EXT2, EXTL1, EXTL2, EXTL3, FAM234A, FANK1, FGF1, FGF10, FGF11, FGF12, FGF14, FGF16, FGF17, FGF18, FGF19, FGF2, FGF21, FGF23, FGF3, FGF4, FGF5, FGF6, FGF7, FGF8, FGF9, FGFR1OP2, FGFR2, FGFR3, FGFR4, FLRT1, FLRT2, FN1, FNDC1, FNDC3A, FNDC3B, FNDC4, FNDC5, FNDC7, FNDC8, FNDC9, FSD1, FSD1L, FSD2, FUT1, FUT7, FUT8, FUT9, GALNS, GFAP, GLCE, GNS, GUSB, HABP2, HABP4, HACL1, HAPLN1, HAS1, HAS2, HAS3, HEXA, HEXB, HPSE, HPSE2, HS2ST1, HS3ST1, HS3ST2, HS3ST3B1, HS3ST5, HS6ST1, HS6ST2, HS6ST3, HSD17B12, HSPG2, HYAL1, HYAL2, HYAL3, HYAL4, IDS, IFNG, IL10, IL10RA, IL12RB2, IL13, IL13RA1, IL13RA2, IL2RB, IL2RG, IL6R, ITFG1, ITFG2, ITGA1, ITGA10, ITGA11, ITGA2, ITGA2B, ITGA3, ITGA4, ITGA5, ITGA6, ITGA7, ITGA8, ITGA9, ITGAE, ITGAL, ITGAM, ITGAV, ITGAX, ITGB1, ITGB1BP2, ITGB2, ITGB3, ITGB4, ITGB5, ITGB6, ITGB7, ITGB8, ITGBL1, LAMA1, LAMA2, LAMA3, LAMA4, LAMA5, LAMB1, LAMB2, LAMB3, LAMB4, LAMC1, LAMC2, LAMC3, LOX, LOXL2, MMP11, MMP13, MMP14, MMP15, MMP16, MMP17, MMP19, MMP2, MMP20, MMP21, MMP23B, MMP24, MMP25, MMP26, MMP27, MMP28, MMP3, MMP7, MMP8, MMP9, MMRN2, NAGLU, NCAN, NDST3, NDST4, NFASC, NID1, NID2, P4HA1, P4HA2, P4HA3, PCOLCE, PCOLCE2, PDGFA, PDGFB, PLOD1, PLOD2, PLOD3, POFUT3, PTPRT, PTPRZ1, QTGAL, SGSH, SHISA2, ST3GAL1, ST3GAL2, ST3GAL3, ST3GAL4, ST3GAL5, ST3GAL6, TGFB1I1, TGFB2, TGFB3, TGFBI, TGFBR1, TGFBR2, TGFBR3, TGFBRAP1, TGIF1, TGIF2, TGIF2LX, TIMP1, TIMP2, TIMP3, TIMP4, TNC, TNN, TNR, TNXB, TRAM2, UST, VCAN, XYLT1, XYLT2
Column: pone.0159752.s004.xlsx-Sheet1-Gene_Symbol
Caption: in at least one comparison in the literature-based gene list comprised of 410 genes (**S1 Table**)  Literature-based, manually created gene list comprising 410 genes associated with synthesis and degradation of extracellular matrix or fibrosis present on Affymetrix GeneChip canine genome 2.0 (Affymetrix, Santa Clara, USA).Displayed are the log2 transformed, GC- Robust Multiarray Averaging (RMA) preprocessed expression data, the fold change of expression values, p-value and adjusted p-values computed employing the Linear Models for Microarray Data (LIMMA) algorithm with p-value adjustment for multiple testing according to the False Discovery Rate algorithm developed by Benjamini and Hochberg from a previously published microarray study assessible via the ArrayExpress database (accession number: E-MEXP-3917; http://www.ebi.ac.uk/arrayexpress)[8].(XLSX)  Click here for additional data file

Paper: PMC4956304
